Paper: PMC6684320
Source: Rummagene, which extracts columns of genes from supplementary tables. Genes are given as human symbols even where the study used another organism, and not in the table's order.

Column: elife-45853.nxml--Primer
Caption: See **Table 2**  List of qPCR primersCDC42CDH5CTNNA1FZD4FZD6FZD7FZD8GAPDHROR1ROR2RYKVCLWNT5AWNT11
Genes (14): CDC42, CDH5, CTNNA1, FZD4, FZD6, FZD7, FZD8, GAPDH, ROR1, ROR2, RYK, VCL, WNT11, WNT5A
